Paper: PMC10358752
Source: Rummagene, which extracts columns of genes from supplementary tables. Genes are given as human symbols even where the study used another organism, and not in the table's order.

Column: biol-2022-0652-sm.pdf-0-Genes
Caption: Supplementary material
Genes (18): ACVR1B APC ARID1A ARID2 ATM CTNNB1 DNMT1 FGFR2 GNAS KRAS PBRM1 PIK3CA RASA1 RBM10 RUNX1 SMAD4 SUFU TP53
